Paper: PMC10222614
Source: Rummagene, which extracts columns of genes from supplementary tables. Genes are given as human symbols even where the study used another organism, and not in the table's order.

Column: materials-16-03884.nxml--Unnamed_0; materials-16-03884.nxml--No; materials-16-03884.nxml--Qualitative; materials-16-03884.nxml--Environmental_Ranking; materials-16-03884.nxml--Qualitative-Environmental_Ranking
Caption: impact of these causes on the natural environment. The rankings obtained are presented in **Table 13**  Comparative analysis of ACO rankings for the causes of porosity cluster on a 410 alloy mechanical sealC2C6C4C5C3C1C12C8C7C9C10C11
Genes (8): C12orf57 C2 C3 C4A C5 C6 C7 C9
